Source: Rummagene, which extracts columns of genes from supplementary tables. Genes are given as human symbols even where the study used another organism, and not in the table's order.

Genes (585): IFI30 CEP170 DYNLT1 L3HYPDH RALY COMMD1 SCLY NUDC WFDC2 ESM1 CHI3L1 NAMPT NECTIN4 ACTA2 F11R BRK1 IMMT CCL15 DTX3 RBM17 LTBP3 BCL2 SERPINA11 DBI RRM2B TARS1 ARF6 CST1 PTPN1 HNRNPUL1 MOCS2 SCT DNAJC6 THBS2 NPL HAVCR1 CFHR4 LEP SPON2 AIFM1 PVR COLEC12 SPART ARB2A LGALS9 KLK13 OXCT1 CALB1 ACOT13 MSTN WASHC3 EDDM3B VAMP8 SUSD4 AGXT NT5C1A GDF15 LUZP2 MLN FABP5 GRHPR FKBP4 CD300E EHBP1 BCL2L15 CD14 TCL1A TNFRSF10B RLN1 TACC3 PAXX POLR2F GM2A SORD INHBB DECR1 LAT2 LECT2 KHK TNFSF13B CAPS VSIG10 CALCB PROK1 LARP1 BNIP3L APOL1 RRM2 USP28 DFFA CGN PDLIM7 ADM KRT18 GFER IGFBP4 SFRP1 AIF1L CKAP4 MMP1 HEXIM1 ACY1 TARBP2 TGFB1 FGF21 ZNRD2 TAX1BP1 RNF5 LONP1 ATOX1 CCER2 EPHA2 TIMD4 FXN CHCHD10 PDLIM5 LGALS3BP HAVCR2 DDHD2 SIRT2 PM20D1 GUSB TPR TRIM24 IL6 GSTA3 CST6 CSTB ELAVL4 ASRGL1 C4BPB PRND CCAR2 ZHX2 PCBD1 ENPP7 HIP1R TNFRSF19 PNLIPRP1 KLK7 CXCL12 GP2 FGFBP3 ADH4 LEO1 PLAUR BAIAP2 DNAJA2 COL5A1 SEZ6L2 CELA3A OGFR PGF MIF PCYT2 TEX101 NPDC1 APOE DBNL CETN3 TRIAP1 CLGN BAX DKK1 SMNDC1 PLA2G2A SNCG TNFRSF12A FSTL3 MANSC4 OGN ENTR1 DNAJC9 BAMBI CPA1 DUT ERBIN KYNU LBR VEGFA LYN SCARF2 TNFSF11 ENOPH1 ALDH1A1 SCAMP3 CLEC1B MUC13 PHLDB1 COX5B NADK F2R CCN1 HHEX VAV3 SNAP23 MORC3 CCN3 FOXJ3 BST2 TIMM8A ENO2 MECR CACYBP FKBP5 C1orf116 IL32 DKKL1 ELN EDF1 ENDOU MTSS1 WARS1 ENTPD2 TCOF1 MAP2K6 CWC15 KIR2DS4 CXCL10 TOP1 MAP2K1 CTSV KLK4 CD74 ACRV1 TOMM20 SIGLEC5 C19orf12 ZBTB17 EVPL TNFSF14 DCXR OLR1 INSL3 FTCD AKR7L MYDGF STX8 FETUB CAMSAP1 SMOC2 CD36 THPO FUS CRYZL1 VWC2 ELOA SNRPB2 PCDH17 BPIFB2 FCRL5 TMPRSS15 PMS1 SOWAHA GATD3 FUCA1 TBCA FHIT GPNMB GAS2 DTD1 CCL3 EPS8L2 TFF3 HPCAL1 CKB CCL28 DCTN2 STX4 UFD1 FUOM DBH ALCAM EGLN1 FIS1 AHCY SUOX ARHGEF5 TSHB IGFBPL1 TNFRSF1B ALPI RCOR1 CALCA TACSTD2 ACY3 SCRIB S100A12 PDIA3 COQ7 CIT CPA2 FABP2 LTBP2 HAO1 HSBP1 HPSE GPR37 MMP8 DTNB CDH2 CFHR2 MGMT KCTD5 HS1BP3 SAT2 PNLIP RNF149 VSTM2L SRP14 HTRA2 PTGES2 IGFBP2 CCL26 WDR46 CTRC DSG4 PAIP2B SNAP29 HSPB1 GCC1 SORCS2 HS3ST3B1 ASS1 KLRD1 SLITRK6 PPME1 BAG4 SHISA5 ABHD14B TLR3 LRRC25 FCAMR EPCAM SF3B4 CIRBP VSIG4 AP3B1 LMNB1 RARRES2 NBN MEP1B ACP5 NUDT16 SMTN MTR PTS TNFRSF14 CEACAM5 EZR PTGR1 SUGT1 ITGAX SEPTIN8 CHCHD6 PCARE GIGYF2 DPY30 LAMA4 RPL14 SERPINB8 KIF1C HDGFL2 JPT2 PNLIPRP2 DRAXIN MARS1 CD46 TXNRD1 CRELD1 NIT1 DCTPP1 RNASE10 CDKN1A TYMP ABL1 CCL5 MPO TXNDC5 SNCA COL6A3 HMOX2 PKD2 AK2 TP53I3 KLK15 FLT3LG DNPEP SPP1 TGFBR2 NCS1 OCLN HPGDS MUC2 SETMAR CEND1 GPKOW AGRP COL9A1 ADAM12 THOP1 CXCL3 PRKAR2A MDK SOST SGSH GLYR1 PSIP1 IQGAP2 CDCP1 TBL1X ENO1 GH1 AGRN NDUFS6 PTN XPNPEP2 RBFOX3 OTUD7B PTP4A3 EPPK1 ACP1 NT5E CXCL9 PRRT3 MAD1L1 ENAH GSTA1 KLK1 LAIR1 ARG2 HCLS1 METAP1D PTPRN2 SERPINB6 TPD52L2 SHMT1 EEF1D TFF1 CC2D1A GIPC2 BLNK UBE2L6 KLK3 CALCOCO2 ING1 LGALS1 FOLR3 CCN4 MTUS1 NPC2 PALM GNLY HSPA1A CEP152 ADAMTS1 CDKN2D FGL1 IDO1 IGSF9 TNFSF13 PZP RBP2 FAM13A GCHFR CXADR ECHS1 CST7 LAYN EPO PRDX5 GBP1 NACC1 ATG16L1 DDAH1 MTIF3 TP53BP1 CASP8 CHGB EDA2R MKI67 DPP7 MANF TMSB10 SDHB C2orf69 PDIA4 CXCL11 TREM2 IGFBP1 WFIKKN1 NFU1 GPI LCP1 CPB1 CA5A TNFRSF11A PPCDC CELA2A CRYM SPINK1 ATP5IF1 NIT2 GRP RWDD1 BACC1 CXCL8 DDA1 MYOM3 SPAG1 JAM3 NECTIN2 PDCD5 ULBP2 RIDA HAGH CES1 DXO SCGB1A1 MYL4 PRCP EIF4G1 CRKL GRPEL1 FABP1 HDGF PODXL2 GFRA1 SART1 FABP4 COMT DMD PPP1R14D LPCAT2 CA6 NMI CELSR2 KRT19 MVK SDC1 CXCL13 PAG1 MAP2 PQBP1 LMNB2 DIABLO LETM1 LMOD1 TFPI2 LDLR RBP5 RHOC DDR1 INSL5 PALM2AKAP2 TNFRSF1A SOD2 UPB1 S100A11 MPHOSPH8 NPHS2 SPINT3 LRP11 NEFL TALDO1 RCC1 HNMT IL4R PPP1R2 RLN2 GZMH MMP12 DHPS TSPAN8 MSLN SNAP25 MAPK9 STC1 SSNA1 FBLN2 ADH1B CD276 GAL RSPO3 USO1
Column: mmc6.csv--Protein_ID

Genes (509): DUT ARB2A SHMT1 MTIF3 ADAM12 TMSB10 PTGES2 NIT1 PCBD1 HMOX2 TALDO1 PDIA3 CCAR2 EPS8L2 PALM2AKAP2 SFRP1 FAM13A NMI CSTB MTR C2orf69 TPD52L2 LECT2 CEND1 INHBB LBR CKAP4 CD36 ABL1 SPART LTBP3 BAMBI TNFRSF14 CCER2 DBI JAM3 SNCG LONP1 MARS1 TARBP2 MEP1B DKKL1 GATD3 PRRT3 CD14 DDA1 AGRP PPP1R14D NPDC1 STC1 GIPC2 MMP8 DTX3 EGLN1 ITGAX CHCHD10 NADK SOD2 C1orf116 BCL2L15 MAD1L1 ATP5IF1 RCC1 ADH1B TNFRSF12A ACP5 APOE LEO1 PTN CCN4 NT5E LGALS9 MKI67 CD276 SMOC2 CCL3 PTP4A3 INSL5 CGN ENAH DDR1 TBCA IMMT LTBP2 CD46 GH1 COL6A3 SPON2 VAMP8 CST1 NIT2 RBP2 TPR CXCL8 PCYT2 F2R COL5A1 HAVCR2 THOP1 KIF1C GRP LCP1 SART1 ACOT13 CLGN CES1 CDKN2D EDA2R KHK ELAVL4 IQGAP2 KLRD1 ALCAM PHLDB1 RIDA SERPINA11 SDHB FUS TACSTD2 SORD KLK15 BST2 RNF5 FIS1 PGF ABHD14B DIABLO GRHPR ASRGL1 VSTM2L AHCY MAPK9 HSPA1A OCLN SIGLEC5 SCGB1A1 TNFSF13B CHI3L1 SCRIB HSBP1 PMS1 UBE2L6 RBP5 CEP152 RNF149 EVPL PRDX5 IGSF9 SOWAHA TREM2 TCOF1 DECR1 GCHFR CST7 ZHX2 PPCDC BRK1 STX4 ATOX1 CD74 TRIM24 BLNK ING1 DKK1 NDUFS6 NECTIN2 APOL1 GPNMB VAV3 IL4R MORC3 FABP2 CHCHD6 PDLIM7 GFER CEP170 ECHS1 TACC3 MLN SOST PALM CFHR4 CIT CKB MANSC4 ARG2 TNFRSF1A LARP1 DPY30 WFDC2 DRAXIN S100A12 RBM17 EDF1 MYDGF GPKOW SRP14 BAG4 HS1BP3 CLEC1B TARS1 STX8 METAP1D CEACAM5 GPI DCTN2 MOCS2 FGL1 HNMT CALCB HPSE AIF1L PRKAR2A PAG1 BPIFB2 KCTD5 VEGFA DXO GM2A PTPRN2 MPHOSPH8 AGRN KLK4 JPT2 MAP2K1 BNIP3L CXCL9 PLA2G2A DHPS SCT PPP1R2 DDHD2 DNAJA2 CDH2 FKBP5 KIR2DS4 DFFA PAIP2B SPINK1 HAGH OTUD7B MECR ZNRD2 LUZP2 PDIA4 IGFBPL1 POLR2F HDGF IL6 OXCT1 TFPI2 CXCL10 NUDT16 LMNB2 OGN FABP1 TGFBR2 KLK3 HAVCR1 OLR1 VWC2 SNAP25 TBL1X FXN DNPEP CALCA EEF1D SUOX SUGT1 FOXJ3 TNFSF11 PKD2 TNFRSF19 MANF HNRNPUL1 PODXL2 GFRA1 COMMD1 EPCAM FCAMR HHEX MAP2K6 NEFL SEPTIN8 THPO SETMAR PZP SNAP23 AIFM1 GIGYF2 RHOC SMTN RRM2B GZMH SNAP29 CXADR ARHGEF5 RRM2 TOMM20 ENO1 DBH ADAMTS1 CRELD1 RLN2 PAXX C4BPB SNCA RWDD1 BAX FHIT LDLR MTSS1 CACYBP FABP5 EPO FBLN2 SSNA1 DYNLT1 COX5B PTS DCTPP1 PPME1 DTD1 IGFBP1 L3HYPDH CCL5 ZBTB17 PLAUR LAMA4 SEZ6L2 TNFRSF1B AP3B1 MDK COL9A1 AKR7L RARRES2 HPCAL1 TXNDC5 TNFRSF11A ENPP7 MTUS1 CIRBP SHISA5 COQ7 LEP DBNL EZR TSHB DPP7 TRIAP1 GDF15 WASHC3 BACC1 CDKN1A SMNDC1 CWC15 GPR37 GLYR1 PSIP1 UFD1 CASP8 VSIG4 KRT18 SPAG1 DNAJC9 CETN3 TNFSF14 ACTA2 NAMPT MMP12 GP2 TIMD4 WARS1 NACC1 NFU1 EIF4G1 SCAMP3 FSTL3 NCS1 SCARF2 ADM CRYZL1 SUSD4 CALB1 MYL4 CALCOCO2 LGALS1 RSPO3 EPPK1 BCL2 ENO2 PQBP1 S100A11 MPO PVR RNASE10 CD300E TFF1 NPC2 CDCP1 ENTPD2 LPCAT2 RLN1 ATG16L1 TXNRD1 CXCL13 DMD LGALS3BP LMNB1 SERPINB6 DDAH1 COMT SERPINB8 HEXIM1 NT5C1A CCN3 FKBP4 USP28 TYMP DTNB GUSB MUC13 LAYN MMP1 SF3B4 CRYM WDR46 SDC1 IFI30 FETUB LRRC25 F11R FLT3LG BAIAP2 NECTIN4 TGFB1 ELN NBN LRP11 TNFSF13 HDGFL2 RPL14 FUOM FABP4 LAT2 TAX1BP1 SNRPB2 SORCS2 DNAJC6 HIP1R MGMT CCL15 C19orf12 COLEC12 NUDC GBP1 LAIR1 RCOR1 FGFBP3 EPHA2 PDCD5 EHBP1 IGFBP4 AK2 LYN GRPEL1 USO1 HTRA2 ELOA ARF6 MUC2 TP53I3 ERBIN FGF21 MSLN GCC1 TFF3 HCLS1 ENTR1 SPP1 LETM1 SIRT2 MAP2 CAMSAP1 TP53BP1 HSPB1 KRT19 CFHR2 PTPN1 MIF CRKL RALY CC2D1A GNLY THBS2 TNFRSF10B LMOD1 ULBP2 CXCL3 KLK1 PDLIM5 TSPAN8 TIMM8A CHGB CAPS PRND IGFBP2 RBFOX3 ESM1
Column: mmc8.xlsx-Supp_Table_5-Assay

Genes (8): CXADR GDF15 CCL15 NECTIN2 SDC1 CST7 CEACAM5 NEFL
Column: mmc9.xlsx-Supp_Table_5-Assay

Paper: PMC13788552
